Gene lists read by software from the paper's tables and supplementary files (Rummagene). Names were converted to human gene symbols, whatever the organism studied; row order is not kept.

Genes (6): ATF3, ATP12A, FGB, IFI6, LZTS1, NR4A3
Column: 12864_2023_9828_MOESM1_ESM.xlsx-Sheet1-TableS1_Gene_primer_sequences_were_verified_by_QRT-PCR
Caption: and synthesize primers (Sangon Biotech, Shanghai, China). Primer sequences are shown (Additional file Table S**1**)  Additional file 1: TableS1. Gene primer sequences were verified by QRT-PCR

Genes (16): ANKRD11, C12orf57, C2, C3, C4A, C5, C6, C7, C9, CD1A, CD2, CD27, CD4, CD6, SLC25A5, SUPT20H
Column: 12864_2023_9828_MOESM2_ESM.xlsx-Sheet1-TableS2_Data_quality_control_table
Caption: in two groups of chickens. The clean data range was between 6.47 GB and 7.4**2**  Additional file 2: TableS2. Data quality control table

Paper: PMC10696746
